Paper: PMC11067509
Source: Rummagene, which extracts columns of genes from supplementary tables. Genes are given as human symbols even where the study used another organism, and not in the table's order.

Column: CTS-17-e13781-s001.docx-4-Genes_tested
Genes (12): CBR1, HLA-B, ABCB1, UGT1A9, UGT1A1, MTHFR, UGT1A7, HLA-DRB1, DPYD, CDA, TYMS, UGT1A6
